Gene lists read by software from the paper's tables and supplementary files (Rummagene). Names were converted to human gene symbols, whatever the organism studied; row order is not kept.

Genes (10): IL1A CXCL8 CCL4 CSF2 IL12B CCL3 VEGFA TNF IL6 CCL5
Column: 41598_2019_Article_47381.nxml--Marker
Caption: response, two mismatches occurred in GE KER + DC and GE KER + HTL IL**1**  The LPS-induced chemokine and cytokine responses were modelled and the outputs were measuredGEExp. Mag.* (mean)CCL3CCL4CCL5CSF2IL12BIL1AIL6IL8TNFVEGFA

Paper: PMC6659691
